Paper: PMC7611805
Gene lists read by software from the paper's tables and supplementary files (Rummagene). Names were converted to human gene symbols, whatever the organism studied; row order is not kept.

Column: bloodcandisc-2-484-s002.xlsx-ST1-Unnamed_5
Caption: did not observe nonsynonymous or truncating mutations in cancer-driving genes associated with hematologic neoplasms (**Supplementary Table S1**)  Supplementary Tables
Genes (244): HIP1, PTPRH, XPO5, LOXHD1, PAXIP1, GALNT7, IL17RC, PCTP, COX8C, LARP6, CYLC1, SLIT2, NYNRIN, DAB2IP, TTC6, ARAP3, UQCR10, SLC22A31, ABHD16B, INTS2, KRT33A, DNM2, C6orf15, KLC4, ARRDC2, PRKCA, CACNG6, IQCN, HELZ2, COPS2, GSTA3, CAPN15, MYH11, FBN2, EIF4G1, OTOP3, LAMC2, SEPTIN10, KDM6B, EHMT1, CADM4, CSMD1, EGFR, SLIT3, ZNF106, LPIN1, ALDH1B1, UBA6, DNAH2, ADAMTS16, FAM151B, ATP2A3, FIMP1, ADAM32, GRID2IP, HMCN1, FAT2, FES, TTN, KDM5C, HDLBP, CNOT3, FREM1, NYX, GPBAR1, IGSF3, PTPN11, TC2N, PPFIA2, OXCT1, ERGIC3, PARD3, VSIG10, SLC9A6, DNAH3, ZNF782, GXYLT2, AQP9, MAVS, ABCA8, WT1, SHARPIN, ZAN, PHF3, CFL2, SPHK1, SEZ6L2, RAB39B, ENPP6, CDC42EP3, LPA, ASPM, ESR1, AOC1, LRP2, RALYL, CUBN, NUMA1, CLU, PDHA2, PEX6, KIF17, DDR1, ZFR2, SCUBE1, PRDM4, COL3A1, PLAT, MYOM3, CLMN, SLC25A39, SMC6, ARFGAP1, RAD50, ADRA1D, ACACB, SPARC, ZNF71, C16orf86, TMEM135, CNTN2, TNFRSF1A, SEMA5A, CYFIP1, HECW1, CILP2, TLR8, TCF20, SDK1, ZMYM5, PEX19, ADGRG2, SALL1, URB2, ATP10A, USF3, CNGB1, DNAH6, MKI67, SLC15A5, USP2, SETBP1, SPAG9, FCN2, PCNX2, ZNF628, TRPM3, FLG, SNRPN, ERMARD, CLASP2, CHD3, TCTN3, PTPN14, ZNF765, ITGA7, CHST3, ANAPC7, ATP10D, AXIN1, RPE65, SPACA1, SETD1A, FAM120A, BRMS1L, PAK5, CYP2C8, SLC26A3, CPA6, SPEG, BRWD1, GPRIN1, CDK13, CDK10, STK38, TMEM169, PRR35, ZNF460, NALCN, IDH2, VEPH1, OR10G9, CDHR2, DYNC2I2, NCOA6, FANCD2, GPHN, NRG1, TRAPPC8, CELF4, DENND3, EPB42, SRCAP, BBS12, ASXL2, OTUD7B, STMN2, RO60, IFNAR1, BRCA1, ZNF229, PIP, CNTN3, CNTNAP4, OR11H4, DSCAML1, SYT3, PLEKHA4, COMMD5, TENM1, AGFG2, ALK, NYAP2, TMEM185A, CBFB, NALF1, GUCY2D, STXBP5L, MGAM, DENND6A, IGFLR1, ANGPTL8, CFAP46, CEBPA, RHPN1, CDH20, MPP7, SEPTIN6, FLT3, KLHL31, NBAS, CABIN1, SMC3, CCT6A, IL34, STAT5B, ZC3H11D, PLEKHG3, NIFK, CACNA1I, MGA, RAB13, NARF, HPRT1

Column: bloodcandisc-2-484-s002.xlsx-ST6-Unnamed_7
Caption: did not observe nonsynonymous or truncating mutations in cancer-driving genes associated with hematologic neoplasms (**Supplementary Table S1**)  Supplementary Tables
Genes (24): PTPN11, BCL11B, COL2A1, ARID1B, FLT3, RUNX1, IDH2, ASXL2, ASXL1, CSMD3, EP300, KDM6A, STAT5B, CREBBP, CEBPA, CYP2C8, WT1, TP53, DNM2, SUZ12, PHF6, NRAS, CBFB, KMT2A

Column: bloodcandisc-2-484-s002.xlsx-ST7-Supplementary_Table_S7_RNAseq_differential_expression_analyses_TARGET-20; bloodcandisc-2-484-s002.xlsx-ST7-Unnamed_7
Caption: did not observe nonsynonymous or truncating mutations in cancer-driving genes associated with hematologic neoplasms (**Supplementary Table S1**)  Supplementary Tables
Genes (69): FIBCD1, TINAGL1, SPINK4, NUAK1, UNC5C, HOXB3, DLGAP2, HOXA11, NKAIN2, MEIOB, HOXB7, GPR82, C19orf33, LMX1B, CLEC1B, SEMA3D, STXBP6, HOXB6, MECOM, NPTX1, SBK3, ADAMTS3, CACNG4, PARD3B, MOXD1, DEFB1, NRCAM, CLEC4F, DPP10, ESAM, IL22RA2, TMEM74B, MYRF, CPNE7, EFR3B, SPOCK3, ZNF423, OLFM2, HOXB9, HOXA13, ROR2, ODAD2, MSX2, PRDM16, PCDHB9, C1orf141, FERMT2, IRX1, EDARADD, IGLON5, CCDC175, GLIS3, DPEP1, PDLIM4, PCP4L1, CPT1C, BMPR1B, ADGRG6, UROC1, BMP4, ITGB4, HR, HOXB8, CLEC2A, TSPAN15, LAMP5, HOXB5, CCL1, SLC38A3
